Paper: PMC8765610 (part 1 of 2)
Source: Rummagene, which extracts columns of genes from supplementary tables. Genes are given as human symbols even where the study used another organism, and not in the table's order.

Column: pone.0262739.s006.xlsx-ATLL-Unnamed_0
Caption: 10 genes in black and 84 genes in turquoise modules of HAM/TSP were identified (**S6 Table**)  The common genes between unique genes in each module and classifier genes identified by SVM.(XLSX)  Click here for additional data file
Genes (97): SNAP23 TOMM40 TAF2 KLHL5 KBTBD7 CRCP PRKAB1 SLC30A9 RPLP0 SDHD MAP1LC3A ANAPC13 MFAP3 GOLGB1 ZNF24 PSMD14 VPS39 MRFAP1 MALT1 MAP3K14 ELOC GMNN ITGAV ALKBH4 RNF220 RAP1A RPP38 MRPL22 UBR1 NDUFS2 STAG2 CHMP7 RPRD2 SMAD4 KPNA1 INTS2 RAB7A SCOC SPOPL POLR2K ZFYVE16 MKLN1 FAS DCAF15 RAP2C RAN RTF1 FUCA1 VPS54 BTBD1 PAIP1 MRFAP1L1 CEP57 SEPHS2 ZSCAN16 DCTN5 DCUN1D5 SDHB MMADHC MTRF1L TANK PTPN11 MED28 GATAD2B RNF4 HAT1 POLR1D POP4 IWS1 ZKSCAN4 INTS6 PAIP2 UAP1 RORA ASF1A SSR2 TAF9B SLC30A5 TRAM1 TSLIG2 RAB2B UBE2D2 COQ2 CAND1 KLHL9 EIF4B ARSB UBR5 NAE1 TRIM32 RAB11A GFPT1 HSPA4 USP47 CRKL UBE2V2 PPP2CB

Column: pone.0262739.s006.xlsx-ATLL-Unnamed_1
Genes (306): PTP4A1 POLB KAT5 PBX1 EFNB1 MAPKAPK5 PMPCA IDI1 CTNNB1 SAR1A ROCK1 SENP5 METTL14 PIGA DDX27 HNRNPL GSPT1 PPP2R5C IL23A KIF3B POLR1B OPA1 HSPA5 H2BC21 RAB5C IL21R HNRNPA1 PICALM ZNF331 CALM1 GTF3C4 TSPYL2 DDX54 EPOR XAB2 BNIP1 TSC22D2 RPS23 ZNRD2 CCT6B COPA RIOK1 PINX1 UTP18 PLEKHM2 RIF1 BUD13 DHCR7 MBIP ABHD5 ALKBH5 TOMM20 PPP1R15B DHX8 TMEM11 MACO1 POR PTS FRAT1 CYLD FOXO3 ZNF250 DHX36 RRN3 TAF1D CRY1 CXCR4 USP16 NFKB2 DNAJC3 COPS2 NR1D2 ASB7 ZNF432 SOCS3 TOR1AIP1 EIF2AK3 CWC22 CCNH UBE4A SNW1 TUBA4A STRN4 OSM FBXO21 CIRSR STRAP PIGL STX11 TNF RABGGTB RAB33B ZFAND3 CSDE1 SLC9A1 RBM23 HNRNPH3 RPL29 C1orf35 DUSP2 ASAP1 GOLGA4 TRIM11 TBC1D15 SNIP1 PIK3CA ARMC8 GTF2B RHOG CNOT2 PSMD11 IQCB1 SLC7A5 RAB1A RBBP6 BAG3 SNRNP200 SLC2A3 GCC2 FAF2 BIN3 NECAP1 RPL32 NGDN DCTN6 GNL3 RASA2 NXT1 ESCO1 LONP1 DOCK2 ARID4A NDEL1 RNPS1 CFAP410 GATAD2A TOPORS NAPG VPS4A SAP30BP RBM28 GTPBP1 STAM PIAS2 PPWD1 RPS14 TRIM23 FASLG SYNJ1 PDCL RINT1 MRPL47 ZNF212 TOP1 ASXL1 VPS11 PXN YJU2 SNAPC1 RAB18 MED9 PCBP2 RPL8 MED23 NCAPH2 IFIT2 ILF3 CNOT8 ZNF326 TGS1 CXCR5 DYRK1A PLAGL2 RICTOR NUP188 EIF5 THUMPD1 RPL23A BMS1 BCAS2 ATG5 CCT2 DERL2 SF3B1 ERICH1 CANT1 ABI1 ELL SUPV3L1 CCDC47 SESN3 ERGIC1 MBTPS1 TP53BP2 RPS21 YTHDC2 WRN INSIG1 MED4 DYNLL2 RNF19A MED26 MASTL TUBGCP2 CCAR1 LPIN1 RPL14 GABPB1 CPD SEC16A NUP35 JMY RLF ZCRB1 MAPK13 ZNF687 FBXW7 PABPC3 MED17 WTAP HBQ1 STAT3 DDX21 HEATR1 KDM5C NUP107 YWHAZ SMNDC1 DHX33 RAB22A LSM8 USP11 RAP1B MAEA RELB RBBP5 ZNF571 MAPKAPK2 AFF4 ETF1 CRTC2 WIPF2 FYTTD1 FBXL12 FUBP1 ADIPOR1 HSPA13 TBC1D23 TIMM8A DPM1 FNIP1 RNF19B FBXL3 PRPF18 MAF UPF1 PDCD4 SLC23A2 USP39 ING3 RPL34 CDK7 ELL2 DCP1A PLEKHG2 POLR1F CHRAC1 WDR73 DBR1 CLK1 PER2 UBE2B NUP98 ABT1 DDA1 RNF138 POFUT2 TUBGCP5 TBC1D13 DDX6 TRIM4 NUP214 RABGEF1 UBA6 EXOSC9 CDC42 DNAJB9 BCL7B MED29 SLU7 RRP12 MSL2 CTDP1 NR3C1 LTA DHX9 STAU1 UQCRB RHOQ SEC24B SEC23A CASP9 NRBP1 EP400 MARK3 CHMP1B

Column: pone.0262739.s006.xlsx-HAM_TSP-Unnamed_0
Genes (10): GSDMB FBXO9 ZNF526 OGT VHL BECN1 UGP2 ARHGAP4 CD44 YRDC

Column: pone.0262739.s006.xlsx-HAM_TSP-Unnamed_1
Genes (83): VAMP8 BBS7 ZNHIT3 PSMD8 RPL36 ICOS RPA3 IFT57 PUS3 DLST BRD2 CPSF2 TIMM10 UHRF1 TSR2 REXO4 ARFGAP2 PRPS1 RYR1 HINT1 WDR4 CDKN1B NHP2 IFT25 SSR4 ZNHIT1 DNAJA1 RPN2 MRPL49 MKS1 STRBP MYC TGIF2 LSM5 WDR5 PIGH HGF RPS5 RIPK1 RPS29 RPS25 CTPS2 COG2 UQCRFS1 SCD5 EIF4H MCM10 YES1 SMAD7 HABP4 CCNA2 PTGER4 COX8A SNRPG CKAP2 VCP CCDC86 CRY2 POP5 ELP2 ERCC8 IFT54 TWIST1 AP1B1 FBXO22 DHDDS ALG6 DDX50 LEMD3 COX7C AASDHPPT NUP205 PRPF19 XRCC3 TRA2B SMC2 COXFA4 PELP1 TSSC4 FAU UBE2Q2 DHX35 RPL24

Column: pone.0262739.s003.xlsx-ATLL-Unnamed_0
Caption: DEGs_HA and between the module genes of HAM/TSP with DEGs_NA and DEGs_AA were determined (**S3 Table**)  The specific gene members of ATLL and HAM/TSP.(XLSX)  Click here for additional data file
Genes (280): TRPC4AP KLHL20 WSB1 ZNF211 TAF5 RBMX2 EIF4B PDPK1 SHOC2 DCTN5 VPS25 KPNA1 PQBP1 MMADHC ZFYVE16 RNF220 UBE2G1 ELOC GNPDA2 EGLN1 ASF1A KCTD10 UBR5 RNF185 RAB12 USP47 IP6K1 POLR2B RWDD1 PPP2CB DCUN1D3 TAF10 GRPEL2 TIAL1 GMNN UBE2D2 POLR2D ZNF143 RPL3 UBE2V2 VPS33B CRCP INTS5 RPS15A TNFRSF1B ZNF622 AVL9 DCAF5 UBE3A MKLN1 TADA1 NSA2 MRPL18 ZNHIT3 TAF9B TNPO3 PIK3R4 RAB2B TSG101 KLHL5 UAP1 HSPA4 MED28 PSMC2 SPOPL DLD MCM6 RPL10A TAX1BP1 GATAD2B RNF25 SMAD4 SNRPG TRIP12 NDUFS2 DENND11 MIS12 FADD ZKSCAN4 LSM10 SLC30A9 PSMA3 GOLGB1 AQR PNRC2 RAN EIF2S2 KIF2A RORA TIMM23 PSMD6 MALT1 GFPT1 PSMC3 MED1 ELOF1 TBPL1 CNOT4 RNF34 EIF3D IRAG2 ZC3H8 CDC50A COG1 BTF3 UBA52 CEP57 FBXO30 INTS2 PSMD7 VAMP7 PTPN11 ALKBH1 COQ2 MFAP3 CRKL MRPL17 VPS39 FBXW11 CNOT7 MAGT1 CAPN7 RNF115 TSLIG2 MRPL36 BYSL RTF1 DDX1 IPO9 EIF3E KLHL9 ACTR1A CCNC ERLIN1 CRBN INTS12 SMC3 FUCA1 FAS MTRF1L TNFAIP1 RPLP0 SDHB SNAP23 PTGES3 SEPSECS PJA2 KBTBD7 CDKN1B BIRC3 DEGS1 NAE1 DR1 CUL5 LMBRD1 VMA22 SEPHS2 SNRPB2 MCM9 SEL1L CHEK1 DUSP11 YY1 MRPL39 MAP3K14 ZNF24 ZNF416 CHMP7 PTPRJ RIOK2 PSMD10 BTAF1 PAIP2 RSL1D1 SARNP CENPL UBLCP1 PRKAB1 BRF2 RAB11A SDHD SLC30A7 ZNF174 DCUN1D2 KLHL12 HAT1 INTS6 MRPS23 ERLEC1 ANGEL2 MRPL50 DRG1 MTOR GTF2A2 GTF2E1 ITCH CTCF PAFAH1B1 SSR2 COPS8 ARSB ANAPC13 PI4KB POLR3F PSMB7 TRAM1 RAP2C STAG2 TOMM40 MRFAP1 ATP6AP2 MED7 ATP6V1H RAB2A RAB7A ATP6V1E1 ALKBH4 MRPL22 UBE2K RAP1A TMED2 ARL1 SH3RF1 NPLOC4 ITPKB IWS1 COMMD2 VPS54 MAPK9 ASB8 MAP1LC3A DCAF15 CAND1 ANAPC10 PSMB1 NUDT21 ITGAV ARL8B TAF2 RNF4 PAIP1 BTBD1 BUB3 SLC30A5 BCL10 GTF3C2 TRIM32 POLR1D TGFBRAP1 MRFAP1L1 TANK POP4 GTF3C3 PAPOLG UQCRFS1 ZSCAN16 RPS5 MEX3C MRPL2 RPP38 MFAP1 CLASP1 UBR1 RPRD2 POLR2K MRPS18A PIAS1 PALS1 IMP3 TGIF2 UBE2W SCOC IDH3B PSMD14 ACBD3 PHF20L1 ATP5PO YEATS4 DCUN1D5 NDE1

Column: pone.0262739.s003.xlsx-ATLL-Unnamed_1
Caption: DEGs_HA and between the module genes of HAM/TSP with DEGs_NA and DEGs_AA were determined (**S3 Table**)  The specific gene members of ATLL and HAM/TSP.(XLSX)  Click here for additional data file
Genes (803): RAB11FIP2 ADAMTSL4 COPB1 NR1H2 FAF2 RAB22A PAK2 PMPCA POR METAP2 MYO9B RHOQ PPWD1 SF3B2 ABHD5 STXBP3 YES1 TNFAIP3 PPP2R5C TGS1 SYNGR1 RPL35A BUD31 ALKBH5 RPL23A CBX6 CRTC2 CDC40 RBPJ PPP1R16B TFB2M CLP1 ATG12 NUP35 SURF6 GDI1 PHF5A TOP1 SPIN1 CWC15 ERICH1 CRY1 CWF19L1 LONRF1 ZNF571 PPM1B RPL7 UBXN4 WDR20 GNB5 SLC25A36 HSP90AB1 GPS2 AP1G1 TAF1D H2BC21 ZNF451 METTL14 RAB8B XAB2 VAMP2 SLC38A1 RABGEF1 YTHDC2 ASAP1 VPS11 EEF1D ZNF331 TSC22D2 CSNK1A1 CTDP1 OASL DNAJC8 FASLG EIF4A3 NFKB2 TICAM1 HSF2 PRPF4 HIPK3 ELP2 POLR1F RARS1 DNAJB1 TFG RIPK1 DHX15 RAB1A KAT5 FOXO3 FBXW7 TTC19 HECTD1 RTN4 CWC22 THOC1 ZFP36L2 PIGT GTPBP4 TRIM11 MAPKAPK5 NXT1 RNF19A FIP1L1 YBX1 GABPB1 SNRNP200 CCNH POU2F1 KCTD6 INPP5E LDLR WDR26 KPNA4 VPS4A ISCU MED4 ELL2 MED23 HNRNPA1 JOSD1 TAF4B CCT2 PIK3R1 MORF4L2 ILF2 IQSEC1 FNIP1 SMC4 SLC25A3 ULK1 CYBA FURIN ABT1 RELB DBR1 MED17 BIN3 SIN3A RPL22 RPL29 PMPCB TBC1D15 POLDIP3 NRBP1 ARPC1A ZNF3 TNRC6C BUD13 RNF138 PRPF18 DHX30 CEBPZ CABLES2 TM9SF4 TBC1D23 AKAP8 ZNF394 DDA1 CREBBP MAPK8 RSL24D1 HEATR1 ISCA1 MASTL JMY SCFD1 PIGH USP11 POLR1B HSPA9 EIF2A MARK3 WBP4 PDCD4 USP3 DDX55 NCAPH2 RAB33B DUSP2 RPL14 SUMO3 RPF1 ATG5 GNL2 DOCK2 TOR1AIP1 BIRC2 KDM6B CCT6B SOCS1 CEP135 SAP130 FBXO11 UGCG RIOK1 USP7 MED30 PABPC3 SNIP1 TFAM RAB5A ADIPOR1 GCC1 ARHGDIA INSIG1 GNL1 RBM34 IQCB1 TRIM28 YWHAZ STAM KDM6A NGF HMGCS1 VIRMA YTHDF2 NUP153 KDM2B FBXL12 MAPK1IP1L CALCOCO2 TUBGCP5 ATG2A PPP1R15A EP300 VPS26A UBA5 DDX24 ING2 ACTR5 GTPBP1 JAK1 WDR75 BUD23 CHMP1B B4GALT1 FBL UBXN1 PPP2R5B PER2 MRPL54 NOL10 HERC5 RPS6KB1 EFNB1 DHX36 SENP5 GSPT1 CD55 SYF2 EP400 PHLPP2 MAPKAPK2 DCTN4 WDR5 ZNF326 CHD1 MRPS22 GNA12 ELOA NUP214 ZNF830 SNRPB CSDE1 ZC3H18 KLHL26 RAB9A MTMR14 CNBP KPNA6 NFYA CDK7 PRKCE TSR1 CHMP2B UTP23 AP3M2 MAEA POLE3 GORASP2 ZNF689 ARMC8 SHC1 RAB14 TUBA4A ZCRB1 ABCE1 FBXO31 WRN KLHL28 UBAP1 RRP12 ZNF687 PPP2CA SIAH2 RPS21 NXF1 CLINT1 SLU7 ATF2 UBIAD1 EIF3A CUL2 PUF60 FUBP1 PHF20 TP53BP2 FBXO7 ITK POLB OXA1L SMNDC1 NEDD1 UBA6 NAPG PDRG1 UTP18 UBE2D3 BMAL1 ZRANB1 KIF1B TOMM20 PIP4K2C NSUN4 PSMD9 USP42 WDR73 CCAR1 UNC119 DIS3 NAF1 ZNF250 RPS28 ARIH2 FAM53C DYNLT1 MED9 FRAT1 NDUFS3 BNIP1 PSMD11 FYTTD1 MDC1 SAP30BP WIPF2 HERC1 PTBP2 KDM5C NAT10 MRPS30 SART3 DDX3X GGA3 HNRNPUL1 RANGAP1 CPD MTMR6 IFIT2 RINT1 RBM23 TMF1 EFTUD2 XPO6 RPS23 GNAI3 ING5 CALM1 LPIN1 MBTPS1 STRAP CYTH1 IRS2 DYRK1A PNPLA8 TNFRSF10B PDE12 DHX8 ZFP36 LTA CLK4 ING3 MAX USP10 MAPRE1 NUP107 ANXA7 CLASP2 SRC CNOT6L NECAP1 HSPA13 TNF CXCR4 STAU1 ZNF432 ANKRD9 MATR3 SEC24B RAP1B RBBP6 STX11 VPS4B RRP15 DYNLL2 GOSR1 CCNT1 SMARCD1 SOCS5 NUP98 MARF1 DDX27 CHMP1A GPR65 GEMIN4 FBXO21 PSME4 MAPK6 TUBB2A OSM PTPN7 WBP11 IDI1 ODC1 RABGGTB PNPLA2 USP39 RNF38 MAP1LC3B MAF RPS14 ILF3 PDS5B ZNF212 WTAP TNFRSF13C RPS9 RHEB KRR1 BAG5 NR1D2 NFKB1 BNIP2 P2RY10 ARHGEF7 IFT57 ATG3 GOLGA2 LSM14A NUP160 PPP1R15B RBM22 CDS2 SQSTM1 SH3GLB1 MSL2 RNF103 MBIP PPP1R3B MORF4L1 MACO1 RNPS1 NUFIP2 UBR4 SLC2A3 RIOK3 OPA1 GCC2 POFUT2 B9D2 UBXN2A RPS27A PCF11 CIB1 DHCR7 COPA LONP1 ETF1 CRY2 KLHL18 ERGIC1 DDX21 STRN4 SUPV3L1 SLC7A5 ATP11B FOXO1 XPO4 MED29 AKAP8L PHIP CCNY BCCIP YTHDC1 DHX33 SAR1A MFN2 MED26 PPP1R2 PPIG TNRC6A EDC4 NDUFV2 PBX1 MYLIP WDR74 KRAS PSMC1 NUP54 BAG4 RAE1 CRNKL1 CLK1 CBLB PHF3 TAF1 SSH1 CCNYL1 PCBP2 GTF3C4 DDX6 RNF19B RNASEH1 ACTR10 RIF1 RPS29 UTP15 PINX1 DYNLT3 PIK3CA PPM1A TUBGCP2 DCP1A CFAP410 BCL7C RPS3 DHX35 HBB RCE1 RAB5C ABI1 DYNC1LI2 SIAH1 IL21R RRN3 PTP4A1 C1orf35 SPAG9 NUP88 PIAS2 MED6 ASB7 TCP11L1 UBE2H NOL11 BAG3 STAT5A AFF4 TRIM26 YTHDF1 USP14 THUMPD1 SYNJ1 CNOT2 CSE1L SURF4 MIDN KDM3B PIP4P1 EIF3H MRPS7 EIF1 ELL RPS25 EXOSC2 DNAJB6 CCT8 RHOG GOLGA4 SLC9A1 SRP54 PHC3 MPHOSPH10 SIK3 RAB3GAP1 SDCBP PDCL WDR36 NMD3 TSPYL2 MNT WDR48 CITED2 SENP2 IL23A INO80D RNMT RPL31 RB1CC1 GTF2B UBE4A RPL18 RPL12 RPL15 TOPORS CCDC47 MEPCE SESN3 SNRPA1 EXOSC9 COX4I1 HNRNPL PPARD ANKRD12 RPL36AL APPL1 EIF2AK3 UBE2N PXN UQCRB DNAJB12 PAF1 BRIX1 IMP4 SIN3B VPS37B ZFAND3 PTPN1 RAB18 NFKBID RBM28 ARL5B YPEL5 JUNB DUSP12 ESCO1 NSUN2 ARID4A SEC23A HSPA5 RLF COPS2 RICTOR RUNX3 ZNF746 CHD8 CACNA2D2 GNE TIMM8A PPP2R5A NUP188 PTPN2 ADRM1 PSMD12 UBE2J1 KIF3B ZNRD2 FAU RPL8 MED10 GNL3 PLAGL2 EPOR KDM3A HAUS2 NDEL1 PIGA RPL34 U2AF1L4 BMS1 CIRSR NRAS PLIN2 CD44 TGFBR2 RASA2 NKTR RPL36 CLIP1 GRPEL1 UPF1 PIGL PRPF31 ROCK1 ARID4B TOM1 ATG4D DDIT3 TBC1D13 ABCG1 GORAB RPL32 YJU2B DPM1 PLEKHM2 NUP155 DCTN6 PPP2R2A NR3C1 SRRT TRIM4 ASB6 SOAT1 GATAD2A CCDC12 RAB21 RNF7 PLEKHG2 ZFX VAMP3 CYLD MAD2L2 FAM91A1 UBE2Q2 ARIH1 RPL35 ARF1 PRKAA1 CHRAC1 RBBP5 STX1A PSMC6 SUPT6H SF3B1 DDX54 CHCHD2 CANT1 COMMD5 SMAD7 CNOT8 NOP53 SLC23A2 STAT3 NGDN SEC22C DNAJC3 CTNNB1 PCM1 LPAR2 TRIM23 MRPL47 YJU2 NCOR1 SEC16A SIRT2 TCERG1 ATG9A EIF1B FBXL3 YTHDF3 CDC42 PSMD5 DERL2 LRRFIP1 EPAS1 BCL7B CSNK1D RPS16 RAB35 PPP1CB C9orf78 FYN EIF5 ZNF324 TMEM11 BCAS2 DHX9 FEM1C HBP1 SESN1 NUP205 SPTBN1 MAK16 HNRNPH3 GPR183 PCGF5 UBE2B MED19 EIF3F NOP2 MRPL44 PTPN23 CASP9 GRK5 SNAPC1 LSM8 HEATR6 SOCS3 CXCR5 NIPBL CCNT2 USP16 ASXL1 EIF3L SRRM1 HBQ1 PICALM PTS DNAJB9 MAPK13 SNW1 SUPT5H PABPC1

Column: pone.0262739.s003.xlsx-HAM_TSP-Unnamed_0
Caption: DEGs_HA and between the module genes of HAM/TSP with DEGs_NA and DEGs_AA were determined (**S3 Table**)  The specific gene members of ATLL and HAM/TSP.(XLSX)  Click here for additional data file
Genes (77): HSPA4 SNAPC1 PHAX MRI1 LRRFIP1 RNF115 TRIM38 PIK3CA HNRNPU CLK1 TAGAP VHL ATG12 RAPGEF1 RBM39 OGT CYLD NDUFS1 FBXO9 HNRNPH1 MCM8 SF3B1 CUL4B SNX1 FBXW7 ATF4 TCERG1 PSMA1 CREB1 SSR2 UGP2 CRCP CD44 RPS6KA3 RNF19A ZMYM2 YY1 BECN1 DCAF5 YRDC KHK FARSB PNPT1 CCNL1 POGZ HM13 KRIT1 EXOC4 FASTK BIRC3 PDCD7 ENTPD4 SF1 ZNF526 ARHGAP4 TIA1 UGCG SEC24B ADNP GSDMB EDN1 MAGT1 SMAD9 DDB1 OSGEPL1 TRAPPC2 RAB37 HERC4 TGFBR2 BPTF AHR IKZF3 RHOQ MATR3 DDX51 KLF2 EIF2AK4

Column: pone.0262739.s003.xlsx-HAM_TSP-Unnamed_1
Caption: DEGs_HA and between the module genes of HAM/TSP with DEGs_NA and DEGs_AA were determined (**S3 Table**)  The specific gene members of ATLL and HAM/TSP.(XLSX)  Click here for additional data file
Genes (1016): NUP133 MAN1C1 MAD2L1 ZNF544 AFG3L2 COX11 PDP1 TRIM32 INTS2 RPL23A SLC25A12 HLA-DPA1 SNTA1 DCPS TOE1 MRPL9 STAMBPL1 RAD51C NCAPD3 DNAJC14 PHB1 ADCY9 PDHA1 ZNF383 TTC1 PDCL DARS2 NUP107 COX5A DHX35 POLE4 ZFYVE19 WDR36 EIF4H NDUFS7 TMEM177 FBXO15 NXT1 CHEK1 LPCAT4 PSMB1 RPP40 ACAT2 EIF2B5 EIF3E RECK SUB1 FBLN5 DDX10 DHX30 CBR1 MCEE DLD FH DHDH PCNA MDH2 NFU1 MRPL18 HMGN4 ENOPH1 KLHL9 NLE1 ROMO1 PPAT XRN1 SNAP47 DYRK4 DPH2 METAP2 FUNDC1 COMMD10 CCNB2 TYW1 AASDHPPT SNX4 DPH5 ACTR8 TFRC IMPA1 SGSM3 ALG6 LEMD3 NOP14 CAND1 SLC30A9 MRRF MTR SMAD7 CTPS2 MKS1 SETD1A YEATS2 ACOT4 TRMT5 IFT57 RAC2 PSMB7 REEP5 PCGF1 IER3IP1 NAE1 HKDC1 CDC26 CSNK2B MCTS1 CRY1 EIF3A TRAF2 OXSM DYNLT3 TXNDC11 SMARCE1 PSMB5 NDUFB5 AP2A2 GRWD1 NOL6 UBL5 RCN1 SNW1 MEA1 BAG5 FARS2 GSTK1 TRIM4 RIPK1 RABGGTB TADA1 DERL2 PPP1CC ZNF529 PPP1R3F CCNA2 SCD5 VAMP4 EIF2B2 PRDX6 RFC5 PSMC3 PHPT1 GINS2 COPB1 PEBP1 ZNF593 HADHA KCTD15 TOMM34 TYW2 ATP6V1D TMEM115 RALA USP39 PPP3CB ATP5F1C PHF19 HNRNPF NUP42 NDUFC1 MRPS9 PSMA3 UQCRFS1 TFB2M GTF3A CCDC12 VAT1 UBE2N POLR3K TMED3 CENPN RGS1 TRAP1 ABT1 PSEN2 RNASEH2A NDUFA13 ZNF302 SDHC RPS27A VPS35 CHCHD2 SUCLG2 BIRC6 ZW10 AHSA1 SKIC8 BET1 MED6 NSDHL MAK16 EIF6 SPCS1 RBM28 DNMT3A PSME3 DCAF4 HS2ST1 TSEN2 PSMC1 CD4 DET1 PCCB ZCRB1 NCOA5 NUP88 CIAO2B CDK10 PRC1 ARFGAP2 ATP5MC1 UBE2V2 SURF2 PPP2R1A BZW2 COPS4 DRG1 PA2G4 NDUFB8 ARFGAP1 COX6A1 GPHN DDX50 NSUN4 ELP4 POLR2I SUCLA2 CPSF2 GDI2 GALM ELP2 MRPS12 KRTCAP2 CPNE3 NCAPG WWP1 MCM6 POP4 PRPF19 LAP3 ZNHIT2 HSPE1 POLR1F COX10 MRPS31 IFT25 KCTD6 LYRM4 IDH3A SCO1 UBTF POLE NDUFB2 TMEM131L NME7 MOV10 GNPDA2 FIP1L1 LMNB2 TMCO1 RNMT CACNB3 HSPA5 ACAA2 PEX11B USP5 GPATCH2 UCHL3 LSM5 DCUN1D3 MIS12 ADCY3 TSSC4 RPL34 ATP5MG TARS1 CD2BP2 GPN1 HABP4 KPNA3 CCNH MRPS33 METTL13 WDR12 SHMT1 PITPNB MAN1A2 COX6C OXA1L EIF4A3 PRMT6 INTS11 CHORDC1 NUBP1 POLR2G VPS33B PDRG1 ARHGDIA SF3B3 RPS5 COPS6 DNAJC9 PSMB4 GEMIN5 NDUFA8 SLA2 RIOK2 CWC15 TUBA1B ZZZ3 EWSR1 NUDT5 EIF2S1 TAF1B ZC3H15 SLC25A4 PFDN4 CZIB TBCB DNAJA1 NIF3L1 MBIP RPN2 HADH GLMN VPS26B RRAGA SEC62 POLR1E FBXL16 IPO11 NUP37 ACVR1B EXOSC5 ZNHIT3 GNPAT PSMD9 SARNP LSM8 CEP250 BCS1L RPAIN RRP15 CHMP7 HDAC3 TMEM126B MAPK6 CCDC86 MRPL46 POLE3 SLC35D2 THOC6 STRBP SMARCB1 HDDC3 DYNLT2B CPSF4 MRPS14 BRF2 DCAF7 SUMO3 LSM3 CIB1 MAP2K1 ACTR6 RACGAP1 PMPCA AXIN2 GSPT2 COQ5 GGNBP2 LRIG1 BRCC3 PCNT RPAP1 PLEKHG2 TTLL12 NUP93 DCTN2 NDUFA11 PHGDH PDE12 CIAPIN1 UQCRC1 LNX2 POLRMT MRPL50 COMMD1 PSMD10 MRPL36 PRORP RAD17 GMDS CSTF2 MDH1 RPS4X HDAC1 MYC PDCD5 LLPH VRK1 NDUFB10 LSM14A RHEB SNAPIN PDCD2L IFT54 FOXRED1 TRA2B SNRPD2 HINT1 CCT2 RBM15 MRPL22 PAICS SAE1 SS18L2 PDCD1 USP21 TAF5 UHRF1 DERL1 BUB3 TRIM28 REXO4 SFPQ NUDCD3 SOCS2 MRPS18C THADA GUSB SOD1 RPF1 CCT4 TTC27 CETN3 EIF4A2 DDX60 UBE2Q1 ZNF22 SEC11C PAFAH1B3 ASPM EMG1 SIL1 TMX1 ENO1 PCLAF USE1 CBR3 BRMS1L ESD CDCA5 NDUFA3 WDR7 DGUOK GTPBP4 MRPL15 GPX7 SAC3D1 NARS1 DYNC2I2 PIGK UCHL5 AGL POLR2C PARP2 SIGMAR1 CPSF1 RPS21 ERH CCDC43 COG6 NDUFB11 RAB40B WDR77 POLR2F TIMM8A MRPL34 GPN2 BBS1 MTRR AUH DAG1 PGM2L1 COX4I1 MED19 DHX36 DTD1 PRKRA ELAC2 NOB1 MAPKAPK5 SNRNP25 COX7C GBF1 LDLRAP1 MRPL43 GRPEL2 CAPN2 DNAJC8 PCGF6 BARD1 KIFAP3 PSMD8 AK3 HSD17B10 FBXL3 TUBG1 GPD1L CAMSAP1 NDUFAF4 WDR5 ELOA NUP210 GTF2E2 PPIL1 PRPS2 BTRC SIRT4 VARS1 TRMT11 DYNLL2 MRPL38 SRP72 SMARCAL1 RPL7 CALU DNAJA3 VCP POP5 WDR4 EIF3L SERBP1 REXO2 MAGEE1 TIMM9 ZMYM4 ZNF256 PPP1R2 INTS12 MAPRE2 RPL35 MPV17 BYSL MRPS22 SSR1 RPS27L EIF3K TYMS TMEM147 RPA2 ANKMY2 RAB33A RPA3 MACROH2A2 COIL PAK4 UBE2D2 FAU PSMC5 MRPL40 PSMD6 RYR1 MED27 RPS29 GTF2H5 POLD1 BLM LSM1 RNF34 AGA VMA21 NUB1 AKR1A1 DCTN3 RSL24D1 ALG8 EXOSC3 POLR2L KARS1 CKAP2 RPL35A FASN TRAF3 SRP68 CSE1L MRPS11 SF3B5 CHCHD4 GEMIN6 POLR3B DEPDC5 NCK1 ERCC8 TRIM44 HACL1 LARS2 NOP2 NOC3L RNF20 PEPD ATG5 PIP4K2C DCUN1D4 LSM2 PRPF38A FTO NOL11 NECAP2 ATMIN VAMP8 PSMD4 DPY30 RPS25 FTSJ3 RPRD2 PDS5B POLR3F SNRNP27 OCIAD2 EIF3H TIMM29 DIPK2A CDCA4 ELOB NENF PSMB6 ALKBH3 MUS81 TOP2A FBXL15 SRI XRCC3 MTHFD1 COMMD6 ZNF276 PDHX MRPL13 PRDX4 UQCRC2 RPS6KB1 FUS DDA1 NDUFS3 PIGH MRPL49 PRPS1 NFE2L1 TARBP1 ATAD3A FBXO22 GTF2H4 PSMD14 RPS7 EXT2 GAR1 PDHB PPM1B ASCC3 ZNHIT1 ADAT3 ADSL RPL14 KCTD9 SRRM1 APEX2 ATG4A DUSP2 PGRMC2 PCCA LRPPRC GRPEL1 PARL CDC23 UBE2D4 POLR2D RWDD1 RIOX1 RPS15A CHCHD6 SLC2A8 SLC35B4 SNRNP40 ITGA6 XPO4 TEX10 APTX PDCD2 MTHFD1L CLASP1 ZMYM3 RPL24 FANCE MAT2A CISH MGMT NCBP1 AIP IARS2 SLC35B1 SEC61B CENPQ DUSP12 GEMIN8 HEATR6 ZNF622 IGBP1 VMA22 DCP1B CTBP1 UBAC2 PFDN1 UBE2T SIRT1 PUS7 IL2RG CXXC1 AK2 BTG3 SMARCAD1 LMAN2 CHRAC1 RFWD3 PPP1R7 PEX19 RNF25 USP47 CDC20 IRF3 TSR2 BBS7 TIMM23 CRY2 SDF2L1 YEATS4 BUD23 SNRNP35 NDUFA1 PPP2CA CTLA4 SNRPG RFC4 FDX1 SRM CCT5 RNF113A CD3E PARN PFKP ZC3H8 PREPL IPO13 UGDH SLC33A1 PSMB2 ARIH2 RBM14 AKR1B1 DDX46 DOLK WASHC3 TSFM LAS1L HIBADH POLD4 CYC1 PRPF4 NUP188 PSMB9 NOAZFP PRPSAP2 SARS2 EXOSC7 HSD17B8 FARSA DPAGT1 NDST2 SLC20A1 TIMM8B MRPS30 CENPK ZNF207 CHCHD5 MRPL55 LGALS1 UST SSBP1 RPS3 SPSB2 TPR MMUT TFAM UBIAD1 BNIP3 LIN7B ATG16L1 TGS1 CKS1B MRPL2 CEP55 PSAT1 HPRT1 MCM10 CMPK1 SDAD1 CAD IMMT TWIST1 GFM1 RNGTT PMPCB NUDT9 PSMD1 MRPL35 SRPRB RRS1 ARL6IP5 SSR4 UBE2Q2 UXT SUPV3L1 ELOC BST2 LDHA MTOR DCUN1D5 NUSAP1 BOLA3 POLA2 TPI1 COXFA4 SOCS5 SART3 NUDT2 DHX16 NDUFB3 RPL26L1 TMEM126A BMPR2 GTF2F2 DDX24 MAPK9 TRAPPC3 HGF METTL1 DNAJB9 MLYCD PEX16 PIAS3 COQ3 MAP6D1 VBP1 SNAPC5 SURF6 RPS24 EDC3 MFAP1 OIP5 UFSP2 PSIP1 SMC2 TOMM22 COPS8 EIF3J TRIP4 CHST7 ABCF2 MIX23 TGIF2 SMARCA2 TTF1 DNAJC19 DYNLL1 NDUFAB1 ZNF615 IDH3B NTHL1 EDC4 DLST CWF19L2 ACTR5 NAF1 MLEC SNIP1 HSPA14 UBE3C RBBP9 GTF2A2 PRRC1 MRPL17 ATP5PF MALT1 PUS3 ZNF616 DHDDS IMP4 NIT2 POLR2A LRATD2 ZNF706 ENO2 CSTF2T HLA-DPB1 MAN1B1 NDUFAF2 GEMIN4 DRG2 TMEM9 NUP205 PELP1 MRPS5 ZNF792 PRPSAP1 NUP160 ZNF30 SUPT5H GLO1 CCR10 DNAJB11 CDKN1B GNPDA1 TMED9 AURKA RASA1 IFT88 YES1 DHX38 PRKCA ACSS1 DCAF17 ERCC3 COPZ1 PRDM4 HERC2 PTPN11 RPL36 LRRC47 NHP2 MTX2 CRELD2 YTHDF2 EIF3D NDC80 UTP15 XPO1 MRPL32 TRAPPC2L COPS5 CRBN EIF3F TNPO3 UBA6 TAF9B AP1B1 MTAP TFPT ICOS MRPS7 STRAP TAP1 RHOF BRD2 VARS2 UNC50 EXOSC6 SND1 EPHB6 PTTG1 POMP COX8A NUP54 CEP164 TIMM10 TRIAP1 NFKBIE HYOU1 MRPS15 NDUFS4 GMNN IWS1 MADD CLNS1A CHCHD10 FAF2 CISD1 SNUPN GOT1 MRPL48 MRTFB UPF3B ERLEC1 HMGCS1 NUP155 KEAP1 VPS53 LY6E SKA2 SETMAR GTF3C2 HNRNPAB ARID2 ISCA2 NDUFA9 MLLT10 FBXO4 MRPL3 ELK1 PHF1 PTGER4 KIF11 IPO4 LCMT2 PLCD1 COG7 COG2 TRIM26

Column: pone.0262739.s002.xlsx-DEGs_NA-Unnamed_0
Caption: results are mentioned in S1 Table. Moreover, the DEGs_NA, DEGs_AA, and DEGs_HA were identified (**S2 Table**)  List of DEGs.(XLSX)  Click here for additional data file
Genes (139): CCRL2 PARD6G ZNF710 SYN1 CACNG7 ARSI PLA2G4D BCAM DNMBP CYP11B1 LAMC3 TSPAN10 AQP2 IL4I1 PDLIM4 VASN UCN2 FBXO17 LCE5A CADM3 FOXD3 AREG GRIN2D B3GNT9 IFITM5 SNX9 CCL4 GDF1 SCRT2 THY1 FAM47C CYP4F2 GPT CRYBB3 LGR4 SOX17 CRTAM ACTC1 CEMP1 SDCBP2 GLIS2 HES1 THEM5 TBL1Y BAALC KLK3 KRTAP5-8 AANAT KRT2 RCOR2 BCAS1 A2ML1 KRTAP4-1 GPR156 LCE3E ACVR1C CDKL5 GGT6 ABTB3 PLXND1 CXCL2 KLK9 NPAS3 TMSB4Y HOMER1 HOXA3 FGF9 HCN2 NEU4 SEC14L2 EREG LIMS3 ADAMTS14 XCL1 CTAG1A ERN2 DHH CALML6 KLF14 PTX3 BDH2 GPR157 HCN4 FOXQ1 CCL7 SOX1 SLC1A1 PDZD7 HPCA LINGO1 GPR153 LCE2A NOG C2CD4A TSKS SLC3A1 PHOX2A NPBWR1 KLF5 SHF PPARG SDR16C5 ANKK1 TMPRSS5 DNAH3 PMEPA1 NKX2-8 KRT14 EXOC3L2 DBH TBX21 NEUROG1 ANKRD33B POU3F3 SPAG4 CAMK2N2 LAMB3 PGF HES7 ZSCAN10 GPD1 COX6A2 BRD8 FGF3 TLX2 GPR12 THSD1 PF4 AK5 FUT5 CRHR2 LCE2D ATP10B FUT3 USP51 COXFA4L3 FOXS1 NKD2 SLC34A3

Column: pone.0262739.s002.xlsx-DEGs_HA-Unnamed_0
Caption: results are mentioned in S1 Table. Moreover, the DEGs_NA, DEGs_AA, and DEGs_HA were identified (**S2 Table**)  List of DEGs.(XLSX)  Click here for additional data file
Genes (1052): ZNF141 TCF7 H2AC21 TIMM13 CSNK1A1L CYP2B6 ATRX XCR1 TAAR5 WDR93 ATP8A1 TRAF4 NECAB3 RGPD5 MAG SLC39A13 H2AC15 OR2B2 NF2 FMO1 CORT ZFYVE27 RAC3 GDAP1 HPR MORC4 CFAP298 CREB3L4 LGALS9C ZNF136 CREBL2 SNED1 ACBD7 REN SLC6A17 PSD RTBDN ARHGEF15 HEXA CPNE7 CRYBG2 AGAP2 TMCC1 USP20 RGS9 PHLDA2 RTEL1 SCAI HMGN3 RAD50 TOMM20L TNR GIPR IGLON5 MACROD1 RNF113B UGT2B10 ACBD5 TMEM95 GPR135 ACOT1 DHFR LLGL2 NEUROG3 MLF1 RNF139 FLI1 ATP13A3 FPGS AMBRA1 SCGB3A1 SNX18 MYH14 SEMA4C LENG9 CORO6 PRKAG3 UMPS USP31 GALR3 PLXND1 FBXO25 GNPNAT1 ATR CFAP107 CTNNB1 NPFF DNAJC2 SCGB3A2 PPP1R9B OR5H1 H3C12 KLC4 GRID2 TCAP LHX3 ZBTB35 PHRF1 PSKH1 C2CD3 HIPK1 TXN2 NYX EEF1AKMT2 DAB1 PIPOX DNM1 AGPAT1 MRC2 NBEA HNRNPCL1 ZFP41 THSD1 TPSG1 USP9Y SRGAP2 OTOS SIGLEC15 HOXA9 CH25H SMOC1 ZNF587 NEK11 COL27A1 CEP97 DYNLT2 TTLL3 TREX1 GTF2I CDK5R2 SAMD11 SYNGR4 DNAJB4 METTL8 OVCA2 CRYM H2BC3 H2AC12 FBXL4 HSF1 FANK1 HAPLN2 CHID1 HCN2 CDKL5 LGALS7 CYP2W1 TSN MAPK11 IL21R SNRPE LATS1 SPATA31G1 SPRN SPSB4 RASA4 GAN ATP1A3 LCE1E YBX2 PCYT1A ATP10A CALY FTHL17 HTATSF1 KIRREL2 ING1 BLTP3A CXCL2 CAMK4 CNOT6L CDH5 APBB1 ACAP3 MDK TNFRSF19 RAB40AL PRR21 GRIN3A FOXB1 ACVR2B NDUFB1 GPR155 H1-4 SFN ADAT2 RABEP2 KLHL25 CAMK2D MIOX RC3H1 SHISA4 OR5L2 MAGEA6 LIMK1 GFRA3 ILDR1 LIMD1 NEK9 CYP4F8 TCF15 KRTAP3-1 GPR15 LGI3 TREX2 PTP4A2 WASF1 NOL9 FBXO42 PAGE2B LRRC37A3 SCARF2 DDX49 TIMM50 BMERB1 PARP8 AMN SETD6 ZBTB1 EDARADD RGS4 TFF1 NCAPG2 TUBA8 ZNF479 ASTN2 DVL1 GPR52 ANAPC11 BAHD1 ASB10 DDI2 ANKRD42 PYDC1 H3C3 LAMB2 BEST2 TNFRSF10D PGPEP1 CEP72 ZNF628 FBXO10 ITGA6 MEX3D USP22 SLC5A2 TRIM37 ARL8A KCNG3 HPS4 AIMP1 MLLT3 RLIM DUSP4 FGF3 LHB RANGRF GJD4 LDB1 CCDC142 IFI27L1 CCDC85B FRMD4B SLC22A14 ZC3HAV1L CCL28 PC EMILIN3 SYNGR2 H4C2 CASKIN1 PCDHGA2 PRKACB TBL1Y C11orf42 NANOG ABHD11 PLEKHA4 PMCH PTCH2 PPIL4 UBE2NL HIF3A TSHB MOGAT3 SMN1 DLK2 ARFIP2 KIF1C RAB39B DLG3 CSTF1 BBS5 PFDN2 CASP8AP2 NXF3 PATZ1 XPA GADD45GIP1 RAPH1 CCNJ FAABTP ANKRD45 SUMO1 GPR171 ZNF208 SEMA3B LRRN2 TCEAL5 GEM CT47A11 ABCA9 FOLR1 FOXP3 GET3 MT1B PACC1 TRUB1 TTC22 VAPB SMIM29 BZW1 GOLGA6L9 C17orf67 ARTN PAPPA SCCPDH PRAP1 SPRR1A KLF16 ADAD2 TMPRSS6 ISLR MTMR8 CRYBA2 CPLANE1 MED13 MAPK8IP2 NFATC2 PKNOX1 GTF2A1 GABRG2 ST7L WDR76 ZNF713 SGTB NDUFB4 CYP1A2 C20orf144 HHAT AXL H4C4 EGFL8 KCNQ2 OPALIN APOBEC3D CCDC82 UTF1 KRT15 MYOZ3 DCST2 TNKS2 UMOD H4C9 NHEJ1 DNAH11 NHLH2 TRIM34 H4C6 SNAPC3 MYBL2 AAK1 SENP3 DOCK3 DOK1 LRRC37A2 CDC27 TEP1 IL20RB GSTM5 WDHD1 ZAN PIK3C2A NLRC3 OLA1 PRLHR MOS TBX21 UCN3 CTRB2 FRMD8 CSH1 UTP20 KISS1 ZNF567 GPIHBP1 PRELID2 KANK1 HAMP NUF2 MT1M PLK2 PCDHGA7 ZNF555 CALML3 HOXA10 ABI2 ZDHHC21 SPEF2 KCNK15 ZNF780B RCAN3 ZNF765 SYNC SYNE1 DRP2 ZNF569 RPP30 CATSPER2 MEI1 ABCA5 S100A5 KLC2 H1-7 PLEKHM3 KRT8 KRT7 TAS2R45 GGTLC1 ZNF843 S100A13 GNG13 HEXIM1 C1QTNF6 ACBD4 LONRF3 MPG CIMAP1D FANCC ZNF709 PTH2 UTY ZNF92 MANEAL NR4A2 APLP1 MAST1 DHODH NPHS2 RRP1 DTYMK ABL2 NDUFA5 NUDT8 GPX5 ZEB1 LRRC59 OR3A3 COMP TIMM17A ZNF354B RPL36A RASSF6 PIKFYVE PPIL2 CDC42EP5 SEMA3G KRTAP1-3 FAM161B H2AC17 ZNF429 ZDHHC4 BAGE4 PWP2 SOCS7 HOMEZ SS18L1 RUSC2 DMPK PTPDC1 RNF32 UCP3 EPS8L2 CREM MMP28 ZWILCH FKBP2 MYO1E ADRA1A TAS2R31 H1-5 KIAA1143 OR11A1 FDXR RRH AMPD2 BACH1 CAVIN1 RHEBL1 ZNF445 NACA2 CLPS TMEM151A NKAPL EN2 OR7E24 OSR2 ZNF205 MCAM RPRD1B C9orf50 RPP14 DUSP15 PEX12 KCNK5 ODR4 PRM2 EPC2 RBM8A ABCD2 KLF7 A4GALT ZNF580 SLC25A33 RCOR1 NEGR1 TCEAL6 EIF1AD ESF1 ATXN7 CCR5 KLF17 C1QTNF3 RGS3 ZBED3 CHST6 YKT6 SPMIP6 PER1 PRPS1L1 FOXP4 SMCR8 TMIGD2 OPN4 CMTM3 COL11A2 SLC25A32 NTN5 HMOX2 FANCM FSD1 MFN1 DDX3Y CTH EYA3 DPYSL3 SLC9A6 PRR15 RPL10 TMEM65 EPS8L3 TRERF1 BLOC1S2 SEMA6C MMRN2 NBPF1 PABPC3 LOXL1 PRRT2 MMP17 SORBS3 KLHDC1 ARF6 TRIM54 H2AC4 VWA1 H3C11 APOE ZNF157 ZC3H7B PLAAT5 NAGS MIA GPHA2 C1D PCDHB11 KRTAP4-11 SPHK1 DDX11 SLC43A1 ZNF8 SLC30A4 BRAP TPCN1 TOGARAM2 PPP4R2 IGFBPL1 OXT POU3F1 SLC35F3 B3GALNT1 CDH22 TSPAN10 TINAGL1 PEX3 NKX2-3 SLC17A7 EAPP CCL4 LBX1 ANKS6 KRTAP12-2 VTI1A OMP ZNF37A C1R RARG AQP5 P2RX2 PEX10 RRP9 PACRG FOXE3 H4C13 RPTOR EPN2 LGR6 MED31 APOL1 NKX2-5 C2orf81 ELN DDX43 KCNC3 SMC5 KRTAP6-3 MLLT1 ANKK1 RORB CHST8 OPN1MW MYORG FGFR1 DDHD1 SSTR3 OTUD3 SPRR2D LY75 GEMIN7 S1PR2 METTL2B SMR3A DLGAP4 AFG1L DGKZ LRIG3 OTOF GEN1 PLEKHG5 BIRC7 RAB15 PIF1 GPRASP1 H4C5 KRT81 IFNA4 GGN THAP5 CCDC57 ATP2B3 TEAD3 RBM19 ZNF44 PSMF1 ATP11A H4C1 CPSF7 TMEM161B MAP4 ZNF771 LRCH1 POLI FOXP1 TSC2 MYO1C PRLH GPR174 CDCP2 ZNF41 PHF8 SSX5 SIGLEC6 OCM2 PCYOX1L WDR90 SLC5A3 GPSM1 SLC25A16 PCDH1 ZCCHC10 CCHCR1 OTUD4 ZNF768 ZNF107 HAUS6 TRPM5 CHST11 ZNF121 PRSS2 MAP2K6 HIRA FGFR4 EMX1 AQP3 SUDS3 ZNF714 RGPD6 BEND3 DRC5 AGL SLURP1 ITGA9 LANCL3 CRYGN COX6B2 MAB21L2 CCDC159 HMHB1 POFUT4 CCDC30 C12orf42 RNF6 ATF7IP JAK3 ZFAT OR10H2 NBEAL1 H1-3 PHF14 CARD14 NRF1 NPB TLN2 INVS UXS1 PDZD11 ITGB1BP2 PAX4 MSH2 LDHAL6A TEAD1 MACF1 P2RX3 ERMN PRKACA TRPC6 ECRG4 CDH24 DPT MARK4 VSX1 ZNF257 KLHL15 ATAD3B IMPACT C20orf141 EDA ATP1A4 PPP1R15B PKMYT1 PLAU TMEM121 SEMA6B DERL3 POM121L12 CLU HNRNPA1L2 KRT85 SIKE1 ZNF808 PF4 NUDT4 C16orf54 SPRR2E UBE2D1 INSYN1 MLXIP RNF2 ZNF595 TRIM59 EVX1 NFKBIL1 TPPP AGBL2 CSRP2 BHLHE23 NDUFS6 MDFI SLAMF9 MESD CHAC2 ZRANB3 ID1 LCE1A ZNF418 HMX2 CNP RECQL4 NKX1-2 UBE2V1 POU5F1 DALRD3 VMAC NME2 DOK5 TTBK2 THAP4 HNF1B RASD1 IGSF9 GCSH PDAP1 UTS2R PSPN ABTB3 SAMD12 CCDC7 ALOX15B CNKSR1 ADAMTS7 ZDHHC9 TTYH1 MUC4 H3C8 HGFAC GCK RNF151 ANKRD13D TGFB1 GALNT7 SLC16A1 TMEM174 TNK1 SLC39A4 CCL24 ZBTB37 LYNX1 GGTLC2 MAP3K10 DNMT3A ACTR3B PCDHB13 AREG VDAC2 PIK3R1 KLHDC7B NES HYAL4 MOCS3 ACTBL2 GABBR1 TCOF1 ZNF575 LTK SNCB PALM ZNF267 SCN2A STAC3 GPC1 SUSD4 EIF3C SLC1A1 NSD2 H2BC14 FAM181A ZFTA KLHL17 UBE2S KAT2B ANP32D STYX OR2H1 SHD WFDC3 KIF3A KRTAP4-7 TTN TAOK3 GPR107 PDIA3 ZNF766 FAM131C HMGA2 TNP2 SMPD4 MATCAP1 TWF1 PHF6 SPINK7 GHSR NR4A3 RGS16 CCIN PRB1 PLEKHA2 YAF2 VANGL1 G0S2 PLK3 TUBGCP3 POT1 H4C16 AKAP9 SEC23A SLC26A11 IL17RE ZDBF2 IAPP ZNF326 CCL16 SUPT7L CHAT PHLDB3 LCE1D H4C11 GIMAP6 SLC9A5 WNT6 PLEKHG6 GPR150 ANP32E FSCN3 BCL7A KRTAP10-10 WDTC1 CDKN2A H2BC13 BBC3 COL10A1 FYRD1 BCAS2 LOXL2 HR SFI1 FMR1 SLC25A30 HSD17B14 RAB36 OR10A5 TAAR2 H2BC17 SLC35E4 RELT SLC35D1 PHOSPHO2 STPG4 TRIM66 EVPL ZC3H11A SEMA5A SIRT3 CREB3L1 ADAMTS10 TTC21B H3-4 ZNF675 SLC18A3 HAS3 EMILIN1 ZCCHC2 WNK4 B3GNT7 CHD3 TNFSF11 CCL15 C21orf58 H2AC7 SERF1A DNTTIP2 TAF3 CDX1 HLA-C PDLIM2 ABCB8 PNMA5 ARID1B MECR ACADSB NBPF15 ETAA1 MTMR1 DLK1 FADS2 SNAI1 MAFK HYAL2 H2AC14 SH3BP5 HGSNAT ZNF607 PDE4A LRRC23 DLG1 PPY ZNF48 GRB7 PITX3 ZFY ZNF85 DES NOM1 FBXO9 MYEF2 MEGF8 SLC25A24 POLK H3C2 LCN15 SLC66A1 NAIP CATSPERG PDE4DIP TBXA2R FAIM RHOH TTC28 IFT80 COX6A2 RTN4RL2 CCDC93 BLTP2 LRRC27 ERI1 CCDC9 IL9R SLC12A7 KRT18 FSCN2 MT3 FAM167B LRP2 PEBP4 CYGB PCSK4 C11orf58 BDH1 ZC4H2 H3C13 UNK JAKMIP1 SLC39A7

Column: pone.0262739.s001.xlsx-ATLL-Unnamed_1
Caption: the interacted genes at the protein level was found. The results are mentioned in **S1 Table**  The common interaction between correlated genes in modules and the interacted genes at the protein level.(XLSX)  Click here for additional data file
Genes (183): ELOF1 EIF3E PAIP1 TADA1 CDKN1B ARSB DCUN1D5 ACBD3 IRAG2 BYSL MAGT1 RNF220 MED7 ASB8 RAB2A NPLOC4 BUB3 RPP38 CRKL MED28 PNRC2 KLHL5 UBE3A UBE2D2 CUL5 TAF2 CTCF ELOC RAB11A PSMD6 KLHL20 GTF2E1 COMMD2 FADD CHMP7 GTF2A2 IPO9 KBTBD7 BRF2 RNF25 SEPHS2 RAB7A SMC3 POLR2B DCUN1D2 IMP3 PSMA3 MRPL39 MRPL36 EIF3D POLR2D TRIM32 RPLP0 RNF115 MRPL18 IWS1 ZKSCAN4 PJA2 CNOT4 PPP2CB RAP1A MEX3C ATP5PO UBE2K AVL9 CENPL DCUN1D3 MCM6 DLD ATP6V1E1 RAB12 HAT1 COPS8 AQR DR1 COG1 INTS6 GATAD2B BCL10 LSM10 TGFBRAP1 INTS2 RPS5 CHEK1 CAPN7 BTBD1 SDHB ZNF174 DCAF15 ANGEL2 ATP6AP2 MFAP1 CCNC TRIP12 MKLN1 TSLIG2 GRPEL2 MTOR BTAF1 ACTR1A ZNF211 ARL1 NDE1 EIF4B HSPA4 TSG101 MALT1 CAND1 KIF2A TIMM23 UBE2W GMNN SNRPB2 IP6K1 ALKBH1 NDUFS2 DEGS1 PSMD10 PSMC3 DCTN5 PALS1 IDH3B TRAM1 CSTF1 CEP57 PTPN11 INTS12 ASF1A ZNF24 BTF3 DRG1 RPL3 GTF3C2 MAP3K14 ARL8B SMAD4 EIF2S2 PAFAH1B1 PIK3R4 DUSP11 LMBRD1 NSA2 SSR2 POP4 MED1 MRPL22 ERLIN1 SLC30A7 MIS12 RPL10A GTF3C3 PIAS1 KLHL9 PSMC2 VPS33B EGLN1 ANAPC10 CLASP1 ANAPC13 UBA52 PTPRJ MRPL17 ITCH FBXO30 MRFAP1 MAP1LC3A RNF4 MRPS18A DCAF5 PSMB1 ERLEC1 SH3RF1 PSMB7 KLHL12 BIRC3 COQ2 GFPT1 POLR1D MRPL2 RTF1 FBXW11 KCTD10 RIOK2
